Source: Rummagene, which extracts columns of genes from supplementary tables. Genes are given as human symbols even where the study used another organism, and not in the table's order.

Genes (999): RPS3, TIE1, MYO1E, YWHAQ, DBN1, MT-CO2, TPM2, DLK1, REST, COG4, PIK3CA, RPL5, IL11, TRMT1, AKAP8L, ARF4, MAP1LC3A, RAC3, MTSS1, TET1, ANPEP, ARPC3, TFAP2C, PDCD4, CLDN7, NFE2L2, ECH1, OR51E2, TERT, FOXK2, HMMR, DOT1L, ALB, BTF3, SEMA3F, BRD4, ALK, SERPINA3, CCNE1, CDKN1A, PGAM1, RPL22, EREG, CYB5B, IGF1R, FOXA2, WEE1, FBL, SOD2, MCTS1, EZH2, TXNIP, NOTCH2, AHR, PRPS1, PFKP, TCF4, MYOF, NGF, SMARCC1, HSPA5, TBL1XR1, MACROH2A1, RAC1, RPS14, ALKBH5, RNH1, H3C1, ELK3, ACSL4, NR4A3, WNT5A, RPS27A, HOXD13, POFUT1, UGDH, RRM1, SLC38A2, ARAF, PTGS2, RPL30, PPARGC1A, CD44, RAB37, RPS5, KLF12, IL22, B4GALNT2, PLD2, GPX4, H1-5, TFAP4, DDIT4, TMEM119, IL33, CD274, LRRFIP2, FZD4, PTBP1, RACK1, ADRM1, PARP1, LIN28A, SLC25A3, DNM1L, EPHA2, STAT1, JARID2, RETN, RPL28, CENPU, HOXA11, FOXP3, USP14, PROM1, APC, ACTN4, RPL24, LCN2, DAPK1, PSMA2, PLEC, MICU1, TRIM27, CDH1, MLLT3, CD109, TGM1, KLF9, RBL1, RPL31, KDM2A, EGFR, PODXL, ALG3, USP11, RAB39A, IKBKB, COMMD1, PDHA1, CCNP, EZR, NOTCH3, BIRC5, STAT3, MVP, ADGRE2, IL6ST, SMURF2, RPS11, ARPC1B, FLII, COMP, TRIM24, PTGES, RUNX2, PCDHGA9, TEX10, S100B, LRP6, NEU2, FZD7, CBX8, CD151, PHB2, TLR4, NACA, HRAS, DDX19A, SIK2, RHOA, RYK, DLL4, INPP4B, IGF2BP1, ERCC4, TCL1A, GNL3, CTBP2, MEIS1, PPP1CA, PGF, LEF1, KLF4, CAVIN1, BTRC, IL6R, EEF1A1, DNMT3B, CDKN2A, PRKD1, HERC2, MEIS2, RPL23A, EP300, DLAT, FSCN2, SIRT1, H1-4, ALDH1A1, FAM81A, PPP1R9B, LGALS3, PRRX1, MYO5A, CLTC, SLC7A5, CAMK2A, VPS53, CUEDC2, RPL12, UBE3C, USF1, ITGAV, GRIA1, UBC, NDRG1, STUB1, CCT7, NOTCH1, CDX1, DDX41, ACTR2, EMD, ATF4, CFTR, TP63, PDHX, NPM1, ICAM3, WNT7B, PIMREG, TGFB1, SENP1, UPF1, FOLH1, TSPAN8, CAV1, SERPINF1, TWIST1, BMI1, C3, HSPA8, ACTN1, MOAP1, FTH1, ZEB2, CCL21, FPR2, PKM, CDC42, USP37, CBY1, KRT7, RNF41, MACC1, E2F2, IRAK1, EEF2, FBXW7, MOG, DDX56, LIN28B, CEBPD, ADAM17, CAV2, BTN3A3, ENG, TUFM, ROCK1, IL17B, VDAC2, TIPE1, PIK3CB, HNF4G, U2AF2, NFKB1, PTPRK, CAP1, PDE2A, HSPA9, ADAM10, MCAM, USP17L2, BIRC3, RPL3, ANXA5, DNPEP, PRPS2, VDAC1, SOHLH2, ITCH, KRT6A, HSPD1, MYL6B, CDK2, IQGAP1, PIM3, OVOL2, IL6, FOXO1, ALDOA, IGF2, SNAI1, ENO1, TRAF2, ATXN7L3B, CT45A1, S100A4, ITGB3, DUSP2, ALOX5, MUC15, DCAF6, L1CAM, PYGB, TAFAZZIN, HMGA1, ABCB1, DCTPP1, GPX1, STK4, ZMYND8, EIF5A2, CRB3, TRAF4, CDH11, PFN1, QKI, RPL9, HSP90AB1, TAS2R8, POSTN, ATOH8, B4GALNT3, PRDX2, METTL3, PSMD14, UBR5, MYH10, ACTR3, RORB, PPIB, ZG16, GATA2, VANGL1, SPOP, HNRNPH1, RSPO2, PUM2, CXCL8, CDK8, IFI27, PARK7, SLC34A2, NRP1, KITLG, AHNAK, ASIC1, GPNMB, USP13, TRAF6, EPCAM, MTDH, SHH, FAS, E2F6, HIF1A, TPM4, TNF, TCF3, SERPINE2, PRDM1, FGB, DAZL, ANXA1, CSNK2A1, TGM2, LIMA1, CAPRIN1, NME2, IL10, PIN1, MET, PER2, NFAT5, TSC1, RPL13A, GPD2, NR5A2, PCNA, BTK, CDK3, NCOA1, FSTL1, HOXB2, CANX, TCF7L2, FGG, SEC62, PLAGL2, MAGEA3, SRC, CD47, KRT1, AKT2, GJA1, RPS12, KRT13, RPL18A, ANO1, GIPC1, RPL7, RPL10, IGF1, PA2G4, TET2, KRT6B, ESR2, SQOR, MTOR, MAPK1, SLC25A22, SLC25A5, CCN3, YBX2, COL6A1, SSBP1, PDGFRA, DROSHA, CEBPB, CYSLTR1, TUBA1A, ATP2A2, TRIM8, ATP5F1A, ABCG2, RPS25, CXCR4, CFH, PTN, PTPRC, HNRNPD, CD24, MT1G, AGO2, HSPA1B, SPTAN1, MAPK3, MAP3K3, SFRP4, WNT1, GRN, FUT8, SETD5, PRKCE, PIM1, RPL23, DCLK1, KAT2B, ORAI1, TACC3, SPC25, SFRP2, JUN, MAFB, PAK1, ZC3H13, RALY, COL11A1, RAB1A, THY1, CPT1A, ANLN, MYO1C, SRF, TUBA1B, GJB6, FGF2, KMT5A, JAK2, KRT5, PDGFRB, DEPTOR, ALDH1A3, HIPK2, ZFP42, HK2, NUSAP1, RPL7A, FAT1, VTCN1, NUDT1, RIPK2, DARS1, TP53, KRT18, TGFBR2, MYO6, SNAI2, RPL26, IRS1, TMED10, SLC2A3, TGFBR1, GSN, RPL13, SREBF1, DICER1, SPRED2, VEGFA, CCN1, E2F1, SOX2, AQP3, SATB2, TRAP1, DAXX, TAS2R10, TRIM37, SMAD3, RBCK1, PDK4, HLA-C, ACVR1, NTN1, SCD, CEACAM5, H2AC4, ARID1A, MYH9, CALM2, ITGA6, SOX9, HMGB1, FOS, CARD10, BCL2L2, ITGA8, PHGDH, MYL9, HNRNPA1, RECK, WNT10B, AR, INS, SH3GL3, DVL1, YAP1, TUG1, FGFR1, AKT1, TNFRSF11A, LMNA, FOXF2, MAPK8, TCOF1, PTK7, RAD23A, NFIX, RCOR2, KMT2A, ITGA7, DOCK7, SSR4, RELA, ATXN3, SIRT2, LDHA, TUNAR, IBSP, PDIA3, NR2E1, TRAF3, BMP2, UCHL5, KCTD12, EEF1G, RPL10A, DDX3X, CCDC88A, LGALS1, SP3, ACTB, PPP1R12A, SNRPB, KRT19, HDAC11, GRK2, ANXA2, PRDX3, GLI3, SIRT3, PARP4, TRABD, MTAP, HNF1B, EPO, RPL27A, RB1, PSMD10, RPS13, BCL11A, CTNNBIP1, HNRNPC, P4HB, PPP1CC, FBXO11, APLN, RDX, ILF3, KRT9, KCNN4, RARA, USP47, AXL, GDF15, MAD2L1, ECM1, YBX1, HNRNPK, DHX9, WWP1, TUFT1, TRIM17, STK11, NEDD4L, PSMD2, MBD6, PIGR, PCGF1, NTNG2, BCAP31, COPS6, GPRC5A, CTTN, VASP, RAP1B, FOXM1, RPS16, PCMT1, PCLAF, WNT3A, GATA3, TSC22D4, CAPZB, CENPK, RPL14, GLS, HMOX1, LRRFIP1, RFC4, JMJD8, LAMTOR3, HSP90AA1, RPS19, RALB, CORO1C, SOX15, HGF, HSPB1, EGR1, POU5F1, MYH2, LGR5, ELAVL1, GAB2, COPA, ERCC1, CAMK2G, CTAG1B, IMMT, TFDP1, RPL19, S100A9, KLF2, KDM6A, FRK, SOCS3, CCL2, UBE2O, ACTBL2, PLA2G2A, RPL27, VDR, TRIM2, ID2, PDCD1, FBP1, NR2F2, AKT3, IDH1, TFAP2A, CREB1, PPIA, TCP1, DYRK1A, SPP1, LOXL1, GATA6, S100A10, GABRP, GSK3B, FUT1, SLC25A1, G6PD, TSPAN5, B2M, RPL35A, RASSF1, GNAS, RAF1, MSI2, ITGA5, PRDM14, SOCS6, MYL12A, BCL2L1, F3, MELK, CRIPTO, RPN1, RNF220, GSTP1, NANOGP8, TET3, APOA1, CD163, CRACD, ELAPOR1, MDM2, NEFL, PRDX1, SIX1, RPL11, SRGN, TFCP2, PDGFA, TUSC3, RAB11B, PFN2, FOXQ1, CENPW, KRT17, CLEC4G, MMP10, CDK4, ASB6, TARDBP, PLK1, RPL8, RIGI, MGP, FSCN1, PRMT1, PLAU, TPM3, HSP90B1, CHD4, IL32, XRCC6, ST3GAL4, SPTBN1, ENPEP, YWHAZ, EED, MUC1, TNFSF11, KDM4C, FZD5, RPS7, KDM5B, NLK, MYL6, KLF5, PTEN, FZD6, SDCBP, EFNA3, MRPS18B, ACTC1, PPA1, NANOG, STARD13, S100A11, PIAS3, PRKDC, ASPM, H2AZ1, OTUB1, DPYSL2, RBPJ, ESM1, IFI44L, PHB1, AGER, RPLP0, TPM1, ATM, FGF4, HDAC1, CCND2, WIF1, CALR, REG4, SRSF3, THBS1, SFPQ, GAPDHS, ALG8, KRT14, ONECUT2, TUBB3, PARP3, CDK1, HNRNPM, OLFM4, LPCAT1, ABHD5, CCN2, RBM38, GLI1, PFKFB4, CTNNAL1, USP22, ATAD2, NODAL, CLIC1, TIMM50, SIX6, NES, GPX3, ESR1, ITGB1, KRT10, USP8, SLC16A3, FOXO3, CAPZA1, RPL4, USP7, HDAC7, RNF128, ROR1, SLC7A11, XBP1, NME1, JAG1, FXR1, IGF2BP3, MYO1B, AMD1, TOP1, HMGA2, ISG15, MRTFA, UCHL1, EPG5, IL20RA, ZNRF1, ITGA3, CARD11, KLHL22, RPL35, SP7, KRT8, HDAC2, CCR7, PFKFB3, KHDRBS3, PSPC1, IL17RB, BAMBI, GNB1, KRT2, EHMT2, NRAS, TUBB4B, HNRNPU, TRIM28, CD59, SMO, NRBP1, GAPDH, EIF4A2, ID4, STK3, PRMT5, ARPC2, RPS26, SMARCA4, FNDC3B, PTCH1, PTTG1, KIT, DVL3, VIM, CTNNB1, XRCC5, BAG2, HNRNPA2B1, HES1, TNC, ZIC5, MYH7, RPL17, RASAL2, SOX12, TRIB3, NEXN, ERBB2, NCOA3, KRAS, DNMT1, MYH14, CDX2, FKBP5, RPS3A, C7, LETM1, NT5E, SALL1, PABPC4, DPP4, SHOX2, BRAF, RPS20, SMAD2, AXIN2, SALL4, LCK, CPA4, EPAS1, GRHL2, TMOD3, AGR3, IL17A, TMSB4X, PPARD, MBNL1, TSPAN15, IL22RA1, PROK2, GCM1, CFL1, ITPR3, ERLIN1, RPN2, GJB2, YY1, FASN, NUCLEOLIN, TM4SF1, TCF7, HHIP, PSMD4, BEX1, FBXL2, KDM3A, TDO2, PTK2B, CTCFL, TRIM21, USP1, PDZD7, USP21, TNFAIP1, CDK12, FGF20, ACLY, GLI2, WWTR1, LIF, CHTOP, MAOA, KIF11, SFRP1, KDM1A, ABCD3, ILK, IKZF1, WWOX, HDAC3, EML4, FTO, TFRC, ATF6, USP4, DDX39B, EHMT1, CYP4Z1, FLNB, ATP5F1B, MYC, RBL2, LNX1, RBP1, DIDO1, TUBB
Column: EHF2-12-250-s001.xlsx-Sheet1-ZEB1

Genes (998): ADAR, SATB1, FXYD5, CNOT3, CD244, TP53BP2, EGLN1, YEATS4, GART, S1PR2, SUMO3, GNRH1, C1QBP, FEZF2, BCL2, GTF3C1, STAT5B, KMT5C, KCNJ14, CEACAM6, RAD54L, RPS6KB1, PRKCA, TRIM32, FGF8, GPR63, CIITA, TCIM, LFNG, LOXL2, RPS15A, AGTR1, F2, EGLN2, BMAL1, KRT16, NRARP, FBXW8, XPO1, USP34, TRRAP, MYCN, SLC25A6, NOSTRIN, CUL4B, TJP1, YWHAB, ECE1, DHX30, ICAM5, PRDX5, UHRF1, IBTK, PTPN11, NQO1, EHF, FERMT1, STRA6, TLR7, MEX3A, CD96, DDB1, IL17F, TUBB2A, MMP3, PAX6, BACE2, CDK5RAP2, ARF1, PIK3CG, RUNX1T1, RBBP7, NAMPT, NCAM1, EIF4G1, ACVRL1, ASCL2, WIPF1, CXCL10, PTPN3, IDH2, TAF15, AKR1C3, EHD1, RPS8, CCR4, NONO, LMAN2, CCR1, MRE11, KCTD5, RHOG, INHBA, NHP2, COL10A1, BCAT1, RUFY2, ONECUT1, PTPRZ1, GFER, NEDD9, FOXD3, SPIN1, RPS10-NUDT3, COL1A1, CARF, SIX2, HOXA5, MAP2, CIC, LACTB, SMAD7, KIF15, PSMA3, UBE2V1, LAMP5, GMNN, BCL11B, DLG5, RANGAP1, MAST1, LGALS3BP, MAP3K8, HAVCR2, YWHAH, CNOT1, TRIM33, IL33R, AKR1B10, U2AF1, FBXO39, SACK1A, TINCR, PYGL, SHC2, RHOC, SPI1, SDC1, RPL17-C18orf32, CDC20, FOXF1, MPDZ, CBL, ACACB, ITGA2, SEL1L, F2R, FABP4, FLT4, CRIP1, ARAP2, KLK5, MCM7, CEP55, NIPSNAP2, GPC4, LEFTY1, ACAT1, RPS4X, YES1, H2BC11, EPHB3, LINGO2, UBQLN2, VAPA, ARID3B, BRCA1, CGAS, TNIK, BCL9, CCT8, ALDH9A1, TRPV4, FBN1, SYNCRIP, CDKN2D, PDLIM7, ERG, NR4A2, CLOCK, COPB1, CENPN, SGCE, KHDRBS1, PTPRF, CNOT2, DRD2, MSH6, ITPRID2, POLI, EWSR1, KLF7, ST8SIA1, ASH2L, PPP2CA, SERBP1, PLEK2, STC2, GPR39, TIPRL, UCHL3, KLB, KIF3A, RPL36, SAT1, COL6A2, RCN1, ATXN2L, RUNX3, MYH13, RBMY1A1, TMPO, KLK7, TLR2, NKX2-1, BMP7, ARPC5, STK38, G6PC3, KDR, CD63, FOXK1, RAD51, SIRT6, SMG1, XRCC4, SPINK1, YWHAE, CRABP1, PDCD6, SMARCA5, YTHDF1, SIRT4, RBM25, DNMT3A, PPARA, KLC1, HACD3, MITF, RAN, PAWR, SDC3, PODXL2, BMP4, SOD1, UBE2I, IDO1, BASP1, NQO2, DKK3, LEP, EFEMP1, KRT74, KCNH2, MAP3K7, WDR1, HDAC5, TESC, NT5C2, PARD3, ARF6, PRKRA, MCL1, PIAS1, EIF4G2, IL24, AGK, AGO1, CCT3, LATS1, NOS2, ANTXR1, SNRNP200, ARPC4, SAMHD1, TGFBI, PDPK1, CCAR2, KAT5, SULT1A3, CCL16, HSPA1L, FOXP1, ACTL6A, MSI1, FGF10, LILRB2, AEBP1, JMJD6, SRA1, FMR1, SMOC2, HFE, BMPR1A, SPHK2, SLC16A1, C1GALT1, HEY1, SOX8, SERPINB2, CTH, PHF5A, ELK1, ACVR2B, RIPK1, GDF3, CRYAB, WARS1, NPPA, SOX17, ADAMTS1, CDK5, FLT1, EPPK1, GJB1, SLC2A1, JUP, BUB1, COL6A3, KHSRP, AIMP1, PTK2, HNF1A, S1PR3, TOP2A, RAD51C, DPPA4, AHCY, FCRL2, EPHB2, TYMS, ANG, FLI1, NCK1, CELA1, ZNF281, PAX7, ELOC, HOXC10, NOX4, TREX1, ARID3A, ACKR3, RCOR1, ICAM1, CALB2, OPRM1, EDNRB, ARHGEF12, AREG, TUBA4A, LRP5, MYLK, H4C1, PDHB, TRIM5, SHCBP1L, STRAP, ASTN2, FNDC1, RBX1, CCT5, PTHLH, WNT11, POTEI, COL4A2, CCND1, HMGB2, NUPR1, TBX18, ENAH, FGF3, EIF3F, MTNR1B, HMBOX1, FDXR, KPNB1, UBAP2L, FGFR3, PMP22, FBXW2, LECT2, TUT4, FOXL2, TERF2, NUFIP2, RUVBL1, TRIOBP, CTSL, LMO1, BMP1, SMARCD1, SERPINB5, ABCC5, ST6GAL1, ZBTB17, LZTS2, MTM1, CMKLR1, MSTN, NR4A1, IL15, SUFU, CDC25B, ASPH, GALNT3, ERBB3, HOMER1, GLUD1, IGFBP3, TGFB2, TAB1, CHD7, POTEJ, ANKRD17, SMARCB1, HOXB7, TACR1, RBP4, IGF2R, SMAD6, SETMAR, EIF4E2, CBX1, DDX27, EGLN3, FDFT1, PHLDA2, FANCG, RNASE1, ITGB7, MRS2, MSRB3, TSC2, ABCC3, CCR3, TIMP4, CXCR3, MAML1, TOMM40, PAPPA, EIF3A, RPS24, TUBB6, FMOD, TCF12, MEX3C, P4HA2, RAB27A, CD34, CUL1, CAPN2, SUMO2, REG1A, CREBBP, L1TD1, EDN3, MAOB, DCD, ITGB5, PER3, CD276, DKK1, ZFHX3, RBMX, AMOTL2, FARSA, CPS1, CKAP4, SUPT16H, MYO1G, PKN1, ASCL1, ERVMER34-1, POLR2B, KAT2A, CDH5, GCG, MMP1, CXCR1, MYH4, LMO2, MATR3, NOTCH4, ABCB6, LRRC34, DHX38, NRCAM, CPNE7, TRPC4, B4GALT1, BECN1, GNRHR, KDM6B, TBXT, DPPA5, AFDN, BARD1, CRTC1, ARRB1, GPI, POU2F1, ACVR2A, ANGPTL4, ACAD9, SRSF2, FOXA1, NEK2, FAF2, CCL5, TPD52, KCND3, RSPO1, TNFSF10, CAND1, POLR2A, KDM7A, CTCF, EIF4A1, BCL6, HOXA10, DDR1, HNF4A, SMAD5, MAP7D3, DACH1, CCNB1, GLIPR1, MYO18A, RAPGEF2, SMARCE1, CXXC5, SLC1A5, HPSE2, LRRC59, TEK, CD70, FABP7, CCAR1, SOX4, CUL3, MIF, PROS1, SP1, CDKN1B, PPP1CB, GULP1, DAB2IP, TBX3, EPHB6, CA9, SCGB2A1, DIRAS2, TBX21, RREB1, AQP9, DYRK1B, ABCC1, RXRA, PDX1, GLE1, WTAP, COL5A1, FHL3, MAGEA9, GIGYF2, PTX3, MMP2, KIF27, RPS6, PROCR, TEAD4, STON2, AGR2, IL17RC, HNRNPL, SOCS2, HAPLN1, EEF1A2, RPL18, CUL4A, NCAPG, MMP9, MAPK10, MAP4, PRKCI, MTA1, ZKSCAN1, UQCRB, GPC5, CYLD, YTHDF2, AHCYL1, IKBKG, SOCS5, CUL2, EPRS1, VPS26A, ADORA2A, FGFR2, PPM1D, GLA, FGFR4, LASP1, DSTN, ELF4, DUSP9, DUSP6, FOXC1, DOCK4, STAT6, SOS1, CACNA2D1, ING5, HUWE1, UBE2E1, CCDC137, TAL1, ADRB3, LEFTY2, PML, PLAC8, PTK6, SLC39A4, PECAM1, METTL5, MPZL2, NAP1L1, PLCB2, NFYA, LIMK2, TERF1, UBE2D3, KCNMA1, KIF23, MSN, ZMYM2, ACAP1, ATAD1, AMOT, C16orf54, PKD1, XIAP, NRBP2, CES1, WT1, RPS17, MMP24, WNT3, H2BC15, NF2, PIWIL1, DDX17, G3BP1, PRMT6, CLU, PDK1, LIMK1, MYLK2, BCO1, SOX10, SIRT7, HDAC8, MKI67, GFAP, KCTD17, RDH16, LEPR, MAEL, CAPN1, MAP1B, CSNK2B, JPT2, NUMB, HSD17B10, SUB1, CC2D1A, DDX1, PAK5, MST1R, BAX, MYADM, LIPH, HDAC4, ALDH3A2, HOXB5, KIF5B, PDE3A, UGCG, HEMK2, MECOM, SUMO1, AP2A1, ROR2, MMP7, TECR, B3GNT3, RUNX1, VCAM1, FZD2, ALDH1B1, CHD1, TJP2, GDF11, PSMC3IP, PBX1, FUT9, RFC1, CDC25A, IGF2BP2, COL18A1, BAG3, AURKA, AIFM1, ELF3, TNFRSF10A, ALDH2, DPEP1, PSMA4, CCL18, CLIP3, PVR, RICTOR, SURF4, HSPA6, ALDH3A1, CASP8AP2, IKBKE, BTG2, IGFBP2, GNAI2, ANGPTL1, EFNA4, OSM, STEAP3, XRCC1, GPT2, RTRAF, CXCL12, EMP1, ID3, TP73, CDK9, RER1, MPC1, GRIN1, CENPE, AFP, ERP44, STAR, ID1, FANCL, ANXA3, AXIN1, CCNG2, EMP2, NCOR2, AFG2A, DES, RAB10, CCR6, VHL, HDLBP, HHLA2, TIMP1, RIT1, F11R, SREBF2, WDR5, TRIM25, SGPL1, CDH2, CSF2, KAT6A, SMAD4, SOX1, SUZ12, NFATC2, UBTD1, ZFX, HDAC6, CXCL2, TLN1, KCTD2, FUBP1, HMGCS2, COL13A1, EGR3, SKP1, PDLIM5, LIPG, KANSL2, HAS2, PSMD11, IRF6, SQSTM1, DDX4, ACIN1, ZNF148, B3GALT5, EPHA10, COL2A1, P4HA1, BCLAF1, COL17A1, PIP, CHUK, PRLR, MBD2, ARPC4-TTLL3, EGF, CCL20, RALBP1, PUM1, CAD, MMP14, MYOD1, BRD2, CDH4, UBE2K, KRT12, TIAM1, ANTXR2, TRPS1, CCK, TGFBR3, SERPINE1, USO1, CD9, CCL8, RDH10, PRNP, RAB27B, HNRNPR, MMP13, DDX6, FANCA, IL1B, NEU3, EMX1, ARF3, DYRK2, BANF1, CXCL1, NUF2, ABCB5, GPER1, CD2AP, HNRNPF, MYB, NRF1, LDHB, FGF19, CDH3, CKS1B, FBXW11, LTB4R2, PHF20, RALA, KRT3, HP1BP3, KPRP, FLT3, UBE2T, CYP24A1, CEP131, DAPK3, MAP2K4, INKA1, TNFAIP3, ATF2, CCT2, IL3, ICMT, CMTM6, MMP8, SIPA1, ATP5IF1, TNFAIP6, H3-7, SLC25A13, CCT4, DSP, CXCR2, ALDH18A1, NCCRP1, CNP, JAK3, MMP20, MSLN, ADAMDEC1, CLDN1, NPR1, HYOU1, FKBP10, KDM5A, DDX5, JAK1, HSF1, PADI4, ILF2, TERF2IP, BAG6, MFGE8, MFN1, PAF1, BID, PPARG, RAI14, SOX11, S1PR1, LATS2, MTA2, SACK1H, MEX3B, MAT2A, PEG3, TYK2, SLC16A4, IHH, PCBP1, CCL17, BRPF1, LOX, DDX21, HADHA, MYOCD, STIP1, SLC25A11, PAK4, MYO5C, CD27, BBOX1, BMP6, TEAD1, BAG5, DHX15, SMURF1, SFN, NGFR, MARCHF7, CPEB1, GREM1, HSPA4, PAX2, RPS18, DUSP1, CITED1, PWP1, TRPM7, ASB16, CSF3, MYD88, FLNA, TNRC6B, MCFD2, CXCL11, EMX2, FOXP2, FUS, PGAM5, PDPN, KEAP1, ALCAM, ARNT, GRIN3B, FOSL1, HSPA2, GCH1, CASP14, SRI, RBBP4, HSPA1A, ABCF1, PTPN1, NDC80, PRPF39, PAFAH1B1, EFHD1, ANGPTL2, GABARAPL1, HOXA9, PRDX6, CORO1B, CASP3, GATA1, PPP1R13L, PTGER4, MFNG, PIAS2, BAD, SMYD2, ADGRG1, CFC1, THPO, MBD3, CNIH4, CWC27
Column: EHF2-12-250-s001.xlsx-Sheet1-ALYREF

Genes (906): FBXO5, SUPT6H, PKD2, BLM, MYO1D, KIF1A, FIGNL1, RAB4A, ARIH1, H4C12, CENPM, RPL22L1, GAP43, PDS5B, SAP30, WASF3, EIF2S1, PBX3, GPN1, UBR4, DPYSL3, OIP5, EXOSC9, LYL1, BUB1B, CCDC85C, MXD4, PRPF40A, SELENON, ZC3HAV1, CNOT10, ORC3, RPA3, PRC1, LRP8, MRPL11, HOXC8, MAD2L2, LCE1C, RPL34, NUDT21, ADA2, KCNS3, GCLC, AHNAK2, BAIAP2L1, FKBP3, RNF113A, CBX3, DCP2, MTA3, DIAPH2, NDUFAF7, XRCC2, PIF1, CDC6, CYP2S1, LIG1, DNAJB6, MLLT10, CENPH, PKP4, CDH6, CNIH4, BRIX1, GPX8, GEMIN4, LRIG1, THEMIS2, CPSF6, SLFN12, PTPN2, PRKCQ, FUBP3, NUP205, RFX4, PCLAF, PPP6R3, SPOCK1, NUDT15, PLPP2, LINGO1, RPRD1A, FBXO8, GNG4, ZDHHC1, ZNF334, DCLK1, GPRC5B, CDC7, IMPDH2, NAT10, POLR3G, HIKESHI, PLS1, LY75, IFI30, RPL39, ZNF121, MUC5AC, ARPC1A, RGS17, MAT2B, NKAP, RRM2, CD200, WDR77, ACTN3, BCCIP, BPTF, LMNB1, ALDH3B1, LUC7L3, ATP1B3, MCM10, RECQL5, GRB14, IGF2BP2, MUC16, COA7, EXOSC5, HACL1, CA11, CSE1L, CCKBR, NUDT5, CRYM, SERPINB3, CENPV, NLGN4X, RAD51AP1, JMJD1C, LAPTM4B, PYCR2, MRPL1, RBM14, FSD1, FOXD1, RRP15, KAT7, MPC2, MRE11, PCDH10, CRLF1, METTL8, CTSC, ZNF322, PAXIP1, COMMD5, SMG9, ROBO1, ESF1, IPO9, GLS2, RAB18, NOP58, NAA15, MCM2, CSRP2, NUFIP1, CBX7, EIF3C, EIF4ENIF1, HTR1D, FCHO1, INTS13, YY2, IQGAP2, MYRIP, NIFK, PANK4, COX6A1, BCOR, SERBP1, ANAPC1, ELOB, PIAS2, GRTP1, ABRACL, LARS2, AKIRIN1, CBS, MSH2, BST2, NELL1, YY1AP1, SCGB3A2, EID3, PLCB3, RHBDD1, IL17RD, NECTIN3, LSM5, FAM131B, HSD17B4, GPN3, ABCE1, GAL, KCTD14, BMAL2, PRIM1, PBOV1, POLR1B, PUS1, PGK1, NFE2L3, STRN4, ACTA1, DPPA2, LIN28A, SEMA3A, NUS1, ADAM23, DTX3L, RPS21, HAUS1, TMEM97, SLTM, TOP3B, CSDE1, BANP, TAB3, PMAIP1, RRS1, EPB41L4B, NOC3L, CDYL, CST1, PIPOX, DDX39A, FABP5, TTC31, ENO2, PLA2G3, ALPL, GPR19, RBPJ, BAZ2B, PCGF2, SCNN1A, OPN4, SKA3, MAP7, NOCT, NPM3, KPNA5, CEBPZ, FOXA3, NLRP2, TNRC6A, DHFR, GMFB, DDIAS, CHORDC1, SACS, KIF18B, LPAR4, KIFC2, CENPU, BICD1, TXLNG, ANGPTL5, RNF138, RMI1, POLR1G, UTS2, NIPBL, MYO19, ALDH7A1, UTP18, ZNF598, PDE9A, TRO, CCL23, ASS1, BCL6B, SH2B3, LDB2, GPM6A, ORC2, CENPQ, PLPP1, ETV4, CHD9, PDE6G, CNMD, APBA3, EIF3A, VSIR, CENPF, KPNA2, CLDN6, MRPS9, DPYSL5, IMPA1, ARFGEF1, HNRNPU, CACUL1, BBC3, ARL5B, LARGE2, PRR13, B3GNT7, M6PR, GRB7, CKAP2, DNAJC7, KIF20A, CER1, NOP16, MTF2, KCNQ2, DTYMK, MCM3, PLCL2, DDX25, DHFR2, MARVELD3, NFIC, CAPRIN2, POLE2, CHST7, TDRD3, MYO10, H2AX, KIF5C, TRIM51, PRR11, STMN2, PRDM4, PGM1, CYP26A1, DEPDC1B, BOP1, GALNT1, CCDC25, MIB2, CNTNAP2, EEF1E1, DARS2, LARP7, ENPP1, DSCC1, JADE1, SERPINB9, ZNG1C, RPS2, LUC7L, CIB2, NTS, CKAP5, MYEF2, NEUROG2, FBXW9, PALD1, IGDCC3, SLC38A4, DLGAP5, FANCB, HSPA14, NUP88, JMY, OLFM1, SRY, CCM2L, MARCKS, LAS1L, LARP4, PCDH1, RECQL, ZC3H7A, PFDN4, SACK1D, GTF2E1, IGF2BP1, IPO7, CNOT8, TENT5B, PRKAA2, SND1, CHEK2, DCPH1, GYG2, EPHA1, HLTF, MRPL12, KIF2C, TFCP2L1, ESRP1, F2RL1, CRKL, RNF182, MRS2, MYL7, TTC27, SMC2, KDM2B, RFC3, GLRX3, NAE1, FBXL12, CDA, PAICS, NR6A1, HSPA9, AZIN1, MAML2, THRAP3, HTATIP2, TRIM9, EIF1AX, ITSN1, STC1, HMBS, NSD3, PNMT, NAP1L3, ALDH1L1, MCRS1, PATJ, HPS3, SCML2, UTP20, PFAS, OTX2, SALL2, RET, EPHX3, NDRG4, CNOT7, SIGLEC10, EXTL2, PASK, DNTTIP2, ORC1, MIS18A, MAP4K1, ASF1A, LUZP1, HSD11B2, AMMECR1, CRABP2, COPS4, CSTPP1, IFNA1, PSD4, RNF125, HELZ, USP36, OAZ2, GJC1, LSM6, SF3B3, POLR3K, COCH, GABRB3, SRSF7, RNASEH2A, HGH1, MEST, NMRK2, SCLY, HNRNPAB, PALS1, FEZ1, CHAF1A, GNPTAB, PTPRG, ASB10, EIF4EBP1, AGL, NAP1L2, H1-2, HNRNPH3, DPP3, NUP62, LYPLA1, NCAPH, DKC1, CHST8, SPSB3, PPM1B, GRPR, NDUFAF4, BMP2K, CHAF1B, SETDB2, STEAP1, DND1, MFAP2, AUTS2, RBM3, CCL26, KIF4A, SHCBP1, OGA, EIF3B, HIP1, RPL37A, FZD5, ELOVL6, GNL2, EIF3E, MRPL15, NTHL1, HMGN2, PLAAT3, FUT4, NMU, MRPL37, GPM6B, ZHX2, MAL2, SPSB1, LGALS8, PPAT, S100P, GLMN, TET1, NOLC1, HERC5, RBM28, PRRX2, NUCKS1, MATK, MCRIP1, PHIP, OTUB2, TRIM35, KLF3, MFAP3L, BCL2L12, TAGLN2, AFAP1, NKRF, BEND3, ADNP, EFS, ZNF469, PSIP1, NLGN4Y, DUT, CCNA2, EXOSC2, LRTM1, PNN, INO80, KCNK5, RFC2, IRX2, SCG3, NASP, API5, OSBPL9, RBBP5, C16orf96, PLS3, MYBL2, IDO1, PLK4, COBL, ZNF32, PWP2, ADCY2, CDCA5, MAN2A1, RPF2, CXADR, ATXN7L1, CEP78, RIOX2, RIF1, ITGBL1, RUMY1, KRR1, MTHFD1, GFPT2, CLDN10, TRIM38, DNA2, ANKHD1, TDRP, NOTUM, ACKR2, MZF1, RSL24D1, MAK16, HLF, MTARC1, TRMT112, HAUS6, AURKB, LSM12, YTHDF3, SEPTIN2, ELP4, CENPA, RFC5, DDX46, NUMBL, RRAS2, LSR, POLA1, UACA, FBXL14, TMEM131L, EGFL6, MASTL, AGPS, AP1S2, FRAT2, MTIF2, SOX21, ADGRL2, FAM124A, KLKB1, PPP2R2B, LRRN1, NAMPT, LARP4B, MARVELD2, GPR160, NDC80, ARHGAP19, PRIM2, LRFN5, CENPK, ZNHIT1, PRRC2C, TULP4, RC3H1, POLD1, CACNA2D3, SCYL2, COXFA4, ADD2, TEAD2, HMGB3, ANKRD10, MT1F, ATIC, CBX5, NUP54, PPP1R16B, WWC2, PRODH, CDC42EP1, BUB3, FOXN3, RNF214, CPSF7, OBI1, SPDYA, RPL38, PRKX, RASSF7, LSM14A, MEGF8, DISP3, KBTBD4, RPRM, CADPS2, ANK2, EFHD2, RGMA, RARRES2, ADGRG2, SNRNP40, EIF5B, ADM, NUBP1, MED14, MDN1, LGR4, EIF3H, EXOC2, CCT6A, CACHD1, METAP1, JPT2, SLA, PIM2, DESI2, FEN1, COQ3, ARHGAP45, NECAB1, CABLES1, MT1X, HESX1, AK3, GAD1, KCNN2, PPP1R1A, DEK, LMNB2, MCM5, FXR2, DSG2, INTS2, AP1M2, PAK1IP1, EIF3G, AARS1, CHEK1, E2F5, PDZK1IP1, DPH5, GABRA5, CRMP1, ANOS1, NSD1, SEC22C, CISD1, HNRNPA3, RASSF8, CLIC4, XRN1, ABHD17B, NEDD8, FDX1, IPO5, CARHSP1, PDCD2, NCAPG2, RNMT, MTHFD2, RAB3B, G3BP2, GALNT12, GLDC, MIS18BP1, PANK2, AASS, MCM4, UBAP2, CDT1, PPP2R1B, DDX18, APEX1, PITPNC1, SUGP2, ORAI2, RLIM, IRAG1, NUP160, FLYWCH1, RBM39, EOGT, GALNT4, MT1H, ECRG4, MED27, ZC3H7B, ESYT1, FAR2, USP32, EIF4E, HSPE1, MMP25, NOVA1, ATP1A2, KLHL7, NLN, PUM3, AMOTL1, MRPL42, NOP56, IFITM1, PSME3, TASOR2, LARS1, NUP107, HAUS4, GINS2, CHGA, HOXB9, PSTK, IL25, NPTX2, SMG7, LSM7, FMR1NB, CNOT11, CALU, DLG3, LYAR, RBPMS2, DNAAF2, FAM120A, SMPDL3B, DUSP16, CTSV, LY6D, ASXL3, FGF13, SMG8, MCM6, RASL11B, SPECC1L, AKAP1, APBB2, PRKCB, CRIPTO3, PLP1, KRTCAP3, BZW1, NOP10, NDFIP2, CRYBB2, PTPN21, NUP37, SFXN1, SPDEF, RRP1B, RAP1GAP2, OTUD1, SALL3, VRTN, RBBP8, ARPC5L, SCUBE2, NIPSNAP1, NUDCD3, SINHCAF, ARHGAP8, LGALS9, PIGW, MGST1, NFYB, FNBP1L, ATE1, GABRA1, WDTC1, MICB, MGME1, CTPS2, POLR2D, GCSH, FARSB, FAM133B, TSLIG3A, HOOK1, KNTC1, EXOSC7, FKBP1B, RABGAP1L, ECT2, DLK2, OLFML3, ICE2, DHX29, RAPGEF6, FRAS1, IMPA2, CNOT9, KPNA6, GDF9, CALB1, ACTC1, EOMES, HELLS, RBBP6, CEP85, STAU1, NUP35, SSRP1, CENPN, EPRS1, MND1, COX7A2, ADAM19, CORO7, HAS3, ZNF471, B3GAT1, WBP2, CEP44, FARP1, RRP9, OCLN, CCNC, RPL39L, ATP5F1C, CDCA7, TRPC5, TGS1, RPS19BP1, HSPBP1, NHERF2, CHST4, HEY2, ETV1, RPL6, MPRIP, ADSL, RAD54B, MRPS30, PITX2, TMEM121B, PIWIL2, GABPA, EAF2, GNAL, HASPIN, CKS2
Column: EHF2-12-250-s001.xlsx-Sheet1-NACC1

Genes (946): PTAR1, FZD8, ANAPC13, SDC4, GUCA1A, ANKRD46, SRRM1, MYO15B, TSPAN6, EFNA2, FOXH1, NDUFS2, FGGY, DNAL4, PELI1, CASP2, ZNF432, C10orf95, NBPF15, MPL, CCNB2, DMAC1, SDHC, H2AC8, ATP5MC2, KCNJ16, TCF19, ENHO, ST6GAL1, UNG, SYNC, EDIL3, SLC29A2, ESD, PSMB2, EFHC2, MON1B, SUCLA2, NLE1, MRPS16, ZBTB2, MT1M, PPP4C, GLT1D1, IFT81, RCC1, CAPZA2, ECHS1, RCC1L, ADA, IL12RB2, DOCK1, COX15, HADH, GRHPR, ARHGAP22, CRELD1, SOX13, EEF1AKMT3, THOP1, FAM199X, SPRY4, IMPACT, NDUFB7, CFAP298, ETV6, MAGEF1, LXN, APIP, EYA4, ACSS3, CDC16, NDUFAB1, CAND2, SPINT1, MID1, IFITM3, APOE, METTL13, LIMD2, MRPS17, CARMIL1, ANKRD28, NDUFB11, MBOAT2, EXO1, WBP1, TIMM13, H4C5, PLEKHA8, ERVH48-1, UBE2G1, SEPHS1, MRPL18, SPRY2, GNAI1, ITGA9, MED20, TNPO3, DENR, TCF7L1, DPY30, TK1, BBS10, EHD2, CLPP, STK17A, ERG28, LYRM1, HMGN4, CEP170, ANGEL1, PNRC2, ZDHHC5, MT2A, WARS1, PKIB, CCNG1, TIGAR, GATM, C1orf216, RAMP2, FAM162A, C1orf54, PALM2AKAP2, MCTP1, TRERF1, SRP72, ASB9, CCNF, SCG5, PMEL, HNRNPK, SCHIP1, WNK2, EIF4B, CAMP, USP9X, APOB, GSPT2, CDCP1, HYCC1, ATP5PO, AAMDC, MSRA, DLG4, TMSB15B, SNX27, GRAMD1A, CBR3, TARS1, ZNF267, CYTH1, KCTD3, FAT4, BCKDHB, TRIP13, NBEA, RFWD3, ADGRA2, ETFA, GALNT17, SRSF1, VAV2, BACE1, MGMT, C1QTNF3, ZNF423, COX11, TBC1D16, LYPLA2, MANSC1, POLR2F, E2F3, ERCC8, MRPS26, SPAG5, APOC1, MERTK, CRISPLD1, HHEX, KDM4A, NDUFS5, ADGRA3, RPS27, SS18L2, LRBA, PPTC7, VASH2, HSBP1, RAD18, FANCF, SLC6A8, NDUFA11, PSMB5, TAF9B, SPINT2, ACACA, BTBD8, EMID1, EIF3L, LZTFL1, GUCY1A1, FAHD2A, HUS1, ZNF614, CPA3, SQLE, USP44, BAHCC1, RCN2, PRSS8, MRPS28, TCEA1, RTCB, FRMD4B, TRIM36, CDCA8, ING4, ZNF697, HSD17B12, GNPDA1, KLHL3, LDLRAD4, IGFBPL1, MED22, TIMM8B, FXYD6, ACP6, TMEFF1, RUMY2, PPM1H, ESRRG, UFM1, NDUFA13, MRPS33, NLRP7, MN1, CDK16, TUBA4A, DNAAF10, PGM5, NDUFA1, CLGN, CP, TIMCC, PSMB3, CACNB2, GPR27, HSD17B2, SKP2, ATP5F1C, UBA3, SNRPD3, HMGCR, UNC5D, LRRC1, HIBCH, SLC25A29, NME4, CCT6B, DOK4, HOXA4, STK26, RBM47, NECTIN2, KIF3C, FGF12, NCAPD2, UQCRH, SLC39A1, CBFA2T3, SWAP70, PRELID1, PUDP, CACNA2D2, NYNRIN, DPH6, NAV2, MYCT1, ACAD8, ISX, CRIM1, ZNF93, PLN, EIF3I, TMEM132A, GSX1, NIP7, EBNA1BP2, RESF1, CCDC121, TSPAN33, HSD17B8, PIN4, INTU, LAMP2, EIF3K, COQ7, ZBTB3, TKT, TDG, ATP7B, ISYNA1, USP46, EXD2, MYOZ3, NCBP2, VWA5A, DUSP10, C2orf68, ZNF684, ASB13, BAALC, SHISA5, MACROH2A1, PTPRU, H1-3, GPATCH2L, SELENON, SNRPF, GPC3, GGCT, DAP3, UPP1, GABPB1, ASAP2, ZSCAN10, HSDL2, NARS1, TGIF2, ACTR8, FH, SFTPC, PDIA4, PSMA7, UGGT1, SDHAF3, ZNF232, B3GNT2, ARMCX1, TNNT1, EIF2S2, WDR3, BTC, EHHADH, MEOX2, SLCO1A2, MAPK13, LST1, COL4A5, DBF4, KNOP1, SNRPD2, USP9Y, ZNF518A, ZMYM3, GTF2I, CCNB1IP1, CDC34, USP28, ZSCAN26, SRSF7, TRIM14, ZNF43, LHFPL6, SYT6, TMEM50B, SEMA5B, CSTF2T, TPX2, PLCXD1, FHL1, ABCB7, HAPLN4, YARS1, SMC2, GNG11, UQCR11, LSM10, AHCYL2, FGF18, TOGARAM1, CDKN1C, SMS, ANKMY2, CRYGD, CDK6, TMX1, CAP2, RPP40, CNKSR1, DHX33, H2BC12, GAR1, ZNF107, TOX3, SS18, ITM2C, ETV5, BAK1, HLA-F, ALG9, ACTG1, HINT1, EIF2D, POLR2H, ADPRM, CCDC6, CHCHD1, SSB, CDC14B, H2AC19, MRPS34, KIF26A, FAM124B, LDB3, SOCS1, DMKN, EID1, INA, PSRC1, MTMR2, COA3, DMD, GPSM2, WDR72, VSNL1, EIF1, CANT1, ELMO1, MSRB2, PSMA5, EIF6, HMGCS1, SBK1, HK1, GALNT7, VPS35L, ZNF331, NUDC, VCAN, NCEH1, ANGPT1, MLLT11, RAD23B, FAXC, PRKAB2, GUCY1B1, GSTM5, MRPS27, GGT7, TCAF1, PLIN2, ZSCAN18, AIG1, NAALAD2, CTNNA1, GPATCH4, ZDHHC18, BEX4, SLC13A3, RYBP, TSR2, TTK, MRPL13, ARHGAP5, CRHBP, B4GALT6, SRSF10, GLO1, GRB10, CYFIP1, TLE1, VANGL2, AAR2, SKIL, GSTA4, H3C4, SESN2, CDKN3, RUVBL2, MFAP1, MPPED2, DNAJC12, CLNS1A, ATP5MC3, UBA2, ZNRF3, MTMR9, ARHGAP29, ISOC1, SEZ6L2, RPS6KA1, ZNF217, GNA15, FKBP9, SNX5, SLC29A1, H2AC18, RNF175, UBE2V2, UBE2C, ANKS1A, GTSE1, ZNF496, ZNF79, SNRPN, MRTO4, PHB1, VRK1, ARHGAP33, SEC61A2, KANK1, MMRN1, ICA1, MED30, PALS1, CR1, C2CD2, CYTL1, OR11H2, MRPS2, AMACR, ATP12A, THOC3, DRAM1, PSMB6, ERLIN2, LIFR, JPT1, STRBP, KATNBL1, ATP5F1B, SORD, COX6B1, ZNF48, TAC3, SLC6A6, CALCRL, TFAM, MGST2, EHD3, ZFP82, GTF2H5, EIF2S3, KLK8, GCHFR, TNFRSF8, NELFB, BTBD3, TIPIN, MALSU1, MBL2, DNMT3L, TESMIN, SNRPA1, DDAH1, CTNNA2, DUSP14, HMGN5, CEP70, UNC13A, ATP9A, HDGFL3, DNPH1, AK2, FLVCR1, LMAN2L, SCAMP5, TRIP6, MDH2, BRWD1, SHF, SERPINH1, AP4M1, BTF3L4, G2E3, RACGAP1, DMAC2, MAGED4, MRPL16, ACKR3, PTMA, CDK2AP1, SLC39A10, TMEM169, ZNF117, GID8, COA1, NR2C2AP, RPSA, H2AC11, TIMM17B, CLCC1, ADO, RPA2, H2AZ2, ATP5PD, APTX, KYAT1, VBP1, SPON1, SMIM8, UGT8, MRPS23, SSBP3, MLEC, NXN, ZBTB39, MTHFD2L, TPI1, IGSF3, PTPRS, LIMCH1, ANP32E, LAMC1, SNRPA, POP7, DPY19L4, PTMS, TPST2, GLCE, LDLR, SLC38A1, NOPCHAP1, FAIM, PPT2, POGLUT2, CDIP1, PPM1G, H2AJ, NUAK1, FLAD1, ANKRD6, C11orf71, OGDHL, B4GALNT4, SDHD, ALKBH7, WDR4, WDCP, EMCN, GINS4, INAVA, ATXN10, DDT, DCAF13, HOPX, ECI2, MRPL4, CDC42BPA, MAP2K1, NT5DC1, H1-10, MT1A, CD99, NOP2, EI24, MBOAT7, SERPINB8, LRP12, IL18, TAF4B, HAND1, IGLL1, ACHE, ZNF138, LRATD2, NDUFB8, CAPG, TNNI3, KLHL23, APEH, ETS2, SNTB1, MRPL39, ZFR2, GPRASP3, CHRDL1, ZFTA, ARHGEF17, HAT1, CYCS, MLF2, CENPO, HM13, MLC1, IARS1, LDHD, JCHAIN, CCDC34, KLHL9, CITED4, HOXA2, SRSF11, SLC5A6, FCER1G, ZNF567, SET, CNBP, ZIK1, P3H3, WRNIP1, HPRT1, TNPO1, ABHD10, TRNP1, PHC1, ERMP1, MRPS18A, SEPHS2, KIAA0753, TRIM71, CEP83, CD164, LITAF, ZNF829, MRPS21, ARL2, ME3, ZNF578, FBXO2, SLC3A2, HTR2A, ACOT13, GMPR2, SF3A1, AKR1A1, DPF2, MED28, PNISR, MANEA, MAB21L2, DYNC2LI1, H2BC5, ERP29, ZNF473, GGT5, MREG, ADGRG6, ADORA2B, SNX24, CETN3, TTF2, JRKL, YARS2, ADH5, SPRY1, LYRM4, PRICKLE1, PABPC1, SLC4A11, BCORL1, ZNF589, LSM4, SORL1, ATP1B1, EPHB4, EHBP1, SMC6, WBP11, GCNT1, HPGD, PRR5, AVEN, MAP3K5, DDAH2, HLA-B, THOC1, ARL6IP1, UTF1, TIMM8A, SNRPD1, MID1IP1, COX7C, GALNT2, NDN, RPS23, CERS6, PTPRN, FKBP4, PNPLA4, ZIC3, BFSP2, UGP2, MMUT, THYN1, KAT8, SH2D2A, MPZL1, UTP6, SMC4, RASGEF1A, HPF1, PDCL3, CYP51A1, ZMYM2, ARL3, GZMB, EXT2, RBPMS, ATP5PF, MDK, MYCL, JMJD1C, LRRC47, NR2F6, LUM, KGD4, EFR3B, ZNF638, BSPRY, TIA1, MT1E, GGH, RNF149, ATP5IF1, NT5DC2, FAM241B, AKR7A2, KIF22, ZNF22, ZNF770, PPIH, DHCR24, UNC5B, CDCA3, ATG4B, EMC8, MAP4K3, ERRFI1, DHRS4, LRRC41, ACADM, TBCD, CXCL3, EXOSC4, RHNO1, MAGED2, GNA14, ATP8B4, TRIM22, DST, ANKS6, LRRC8B, PGD, NDUFA9, EPCAM, COX5B, MRPL57, FAM234B, LAGE3, BZW2, CTDSPL, ZNF257, DNAJC2, HACD3, ZNF286A, RCC2, BOLA2, RNPS1, SLC7A3, FPGS, SYNGR3, ZC4H2, ATP2C1, DNAH11, WDHD1, PXDN, INPP5F, MSL1, ZNF398, ATP6V0A2, STK35, ZNF195, CCDC80, IFT46, ADCY3, HIC2, JAKMIP2, GEMIN6, WDR12, SLC7A8, NANOS1, VPS25, YWHAG, H3-3A, GBE1, FASTKD4, MPV17, ZNF273, IGFBP7, EPB41, ERGIC3, BLMH, VENTX, ARHGEF16, ZNF816, MAGI2, ABCG1, CPLANE1, MPG, CPXM1, WFDC2, STOML2, NDUFB10, NBL1, HTR1F, ZNF146, TIMM44, RPS10, SEMA6A, GFRA1, ADGRG1, ALDOC, MRPS18C, FADS1, HYI, FAM216A, TRMT13, FDPS, ZIC2, JCAD, LSM2, OSBPL6, KALRN, GANAB, LBH, EPDR1, SC5D, SENP3, HHAT, SOX3, KMT5B, TALDO1, TRIAP1, RAB34, FOCAD, TTC19, FAM117A, SAPCD2, MAN1C1, SLC25A16, PAIP2B, N4BP3
Column: EHF2-12-250-s001.xlsx-Sheet1-SEMA4C

Paper: PMC11769652 (part 1 of 2)
